Source: Rummagene, which extracts columns of genes from supplementary tables. Genes are given as human symbols even where the study used another organism, and not in the table's order.

Genes (6): KLK4, FOXM1, EPSTI1, ZEB1, RASA1, LARP4
Column: 12935_2020_Article_1367.nxml--Target_genes
Caption: and summarize the biological and cellular functions of several representative circRNAs in OvCa (Table **1**)  Summarization of the cellular functions of circRNAs in tumorigenesis of OvCaBeclin1/RUNX1ZEB1EPSTI1KLK4MUC1/hTERTFOXM1/LARP4BRCA1/NAJB6/KLF4RASA1

Paper: PMC7313187
